Paper: PMC12555023
Source: Rummagene, which extracts columns of genes from supplementary tables. Genes are given as human symbols even where the study used another organism, and not in the table's order.

Column: EJI-55-e70081-s001.pdf-0-Gene
Genes (41): ALAS1 BCL2 BCL6 CCL22 CD1D CD24 CD36 CD79A CD79B CD83 CD9 CDKN1A CEACAM8 CSF1 CSF2RB CXCR4 DUSP4 EGR2 ENTPD1 G6PD GUSB HLA-C ICAM3 IL18R1 IL1RN IL33R IRF4 ITGAL ITGAX LGALS3 LILRA2 LILRA3 MME MS4A1 PPARG SLAMF7 SOCS1 STAT6 TFRC TNFRSF1B TRAF1

Column: EJI-55-e70081-s001.pdf-1-PTPN6
Genes (43): BATF BST1 C1QA C1QB C1S CCL2 CCL5 CCRL2 CD209 CD28 CD4 CD59 CFD CFH CLEC4A CTSC CXCL8 CYBB DPP4 FCER1G FCGR2B FN1 GBP1 ICAM1 IFIT2 IFITM1 IL10 IL1R2 IL6 KLRD1 LILRA6 MARCO NOD2 PDCD1LG2 PLAU PPBP SERPING1 TGFBI TLR1 TLR2 TNFAIP3 TNFSF10 VCAM1

Column: EJI-55-e70081-s001.pdf-2-CXCL2
Genes (13): C2 CCL13 CCL18 CCL23 CCL7 CCL8 CD14 CD163 CMKLR1 CXCL1 CXCL10 FCGR2A LILRB5

Column: EJI-55-e70081-s001.pdf-3-Gene
Genes (40): ALAS1 BCL2 C3 CAMP CCL22 CCL3 CCRL2 CD276 CD48 CD82 CD9 CEBPB CSF1 ENTPD1 FN1 GUSB GZMB HLA-A HLA-C ICAM3 IGF2R IL1RN ITGA6 ITGAL ITGAM ITGAX ITGB2 LILRA2 LILRA3 LILRB2 LILRB3 LILRB4 PLAUR PPARG S100A8 SLAMF7 STAT6 TFRC TNFRSF1B TNFSF15

Column: EJI-55-e70081-s001.pdf-4-CD36
Genes (43): BCAP31 BCL3 C1QA C1S C2 CCL19 CCR10 CCR6 CD163 CD209 CD28 CD70 CD74 CFD CLEC4A CMKLR1 CTSC CXCL8 CXCR1 EDNRB FCGR2A HLA-B HLA-DMA HLA-DMB HLA-DRB3 IFITM1 IL12RB1 IL1R1 IL1R2 IL1RAP IL33R IL6 LAG3 LILRB5 MAP4K1 MX1 NOS2 TCF4 TGFBI TLR2 TNF TNFSF12 TNFSF13B

Column: EJI-55-e70081-s001.pdf-5-FCGR2A_C
Genes (22): C1QB CCL13 CCL23 CCL24 CD1A CFH CIITA CXCL1 CXCL10 CXCL2 FCGR2B HLA-DPA1 HLA-DPB1 HLA-DQA1 HLA-DQB1 HLA-DRA HLA-DRB1 IFIT2 IL7R PPBP TNFRSF4 VCAM1

Column: EJI-55-e70081-s001.pdf-6-Genes_included_exclusively_in_Up_VitD-_moDC
Genes (38): ARG2 ATG7 C3 CAMP CCL3 CD48 CD82 CD99 CEBPB CTSS CUL9 ELP1 GPI GZMB ICAM2 IGF2R IKBKE IL4R IL6R IRAK1 IRF8 ITGA5 ITGA6 ITGAM ITGB2 LAIR1 LILRB2 LILRB3 LILRB4 LTB4R MYD88 PLAUR PTK2 PTPN22 S100A8 SRC TAP2 TNFSF15

Column: EJI-55-e70081-s001.pdf-6-Common_genes_in_Up_ssON-_moDC_and_Up_VitD-_moDC
Genes (30): BCAP31 BCL2 CCL22 CCRL2 CD276 CD36 CD9 CSF1 ENTPD1 HLA-A HLA-B HLA-C ICAM3 IL1RN IL33R ITGAE ITGAL ITGAX LILRA2 LILRA3 MAP4K2 MBP PPARG PTPN6 SLAMF7 STAT6 TAPBP TFRC TGFB1 TNFRSF1B

Column: EJI-55-e70081-s001.pdf-6-Genes_included_exclusively_in_Up_ssON-_moDC
Genes (36): APP BCL6 CD1D CD24 CD244 CD79A CD79B CD83 CDKN1A CEACAM8 CSF2RB CXCR4 DUSP4 EGR2 FYN IKBKG IKZF1 IKZF2 IL18R1 IRF3 IRF4 IRF5 LGALS3 MAP4K4 MME MS4A1 NFIL3 RELA SOCS1 TNFAIP3 TNFSF11 TNFSF4 TOLLIP TRAF1 TRAF6 TYK2

Column: EJI-55-e70081-s001.pdf-6-Genes_included_exclusively_in_Down_VitD-_moDC
Genes (37): ARHGDIB BCL3 CASP1 CCL11 CCL19 CCR10 CCR6 CD160 CD70 CD74 CISH CXCR1 EDNRB FAS HLA-DMA HLA-DPB1 HLA-DQB1 HLA-DRA HLA-DRB1 HLA-DRB3 IL12RB1 IL1R1 IL1RAP IL7R LAG3 MAP4K1 MBL2 MIF MX1 NOS2 NT5E SKI TCF4 TGFBR2 TNF TNFSF12 TNFSF13B

Column: EJI-55-e70081-s001.pdf-6-Common_genes_in_Down_ssON-_moDC_and_Down_VitD-_moDC
Genes (37): BLNK C1QA C1QB C1S C2 CCL23 CD209 CD28 CFD CFH CLEC4A CMKLR1 CTSC CXCL1 CXCL2 CXCL8 DEFB1 FCGR2A FCGR2B FCGRT GBP1 HLA-DMB IFI16 IFI35 IFIT2 IFITM1 IL1R2 IL6 LILRB5 MAF MRC1 PDCD1LG2 PPBP TGFBI TLR2 TLR5 VCAM1

Column: EJI-55-e70081-s001.pdf-6-Genes_included_exclusively_in_Down_ssON-_moDC
Genes (37): BATF BST1 BST2 CCL18 CCL2 CCL5 CCL7 CCL8 CCR5 CD14 CD4 CD59 CFI CLEC7A CLU CYBB DEFB103B DPP4 FCER1G HFE ICAM1 IFNGR1 IL10 KCNJ2 KLRD1 LCP2 LILRA6 MARCO NOD2 PLAU PRF1 PTAFR SERPING1 STAT1 TAGAP TLR1 TNFSF10

Column: EJI-55-e70081-s001.pdf-7-HLA-DPA1
Genes (5): CCL24 CD1A CIITA HLA-DQA1 TNFRSF4
